Paper: PMC8237483
Source: Rummagene, which extracts columns of genes from supplementary tables. Genes are given as human symbols even where the study used another organism, and not in the table's order.

Column: 12865_2021_Article_431.nxml--Unnamed_0
Caption: IL-2, IL-4, IL-10 and IFN-γ concentrations were not correlated with BMI (r = − 0.1**3**)  Correlations between BMI and DAS28, Th1/Th2/Th17-related cytokines in patients with RADAS28IL-2IL-4IL-6IL-10IL-17AIFN-γTNF-α
Genes (5): IL10 IL17A IL2 IL4 IL6
